Paper: PMC5405195
Source: Rummagene, which extracts columns of genes from supplementary tables. Genes are given as human symbols even where the study used another organism, and not in the table's order.

Column: mmc2.xlsx-Sheet1-Table_S1_Primers_used_in_this_study
Caption: beta-actin using the 2^ddCt method. A complete list of primers can be found in **Table S1**  Table S1Primers used for qRT-PCR and ChIP-qPCR
Genes (6): CAMKK2 ERRFI1 GNMT KLK3 MYC SOCS2

Column: mmc6.xlsx-summary-Unnamed_2; mmc5.xlsx-qvalue_0_1-Unnamed_11
Caption: recurrence when their expression levels were low in two independent datasets (Fig. 4a and **Table S5**)  Table S5Detailed results of recursive partitioning analysis presented in Fig. 4a
Genes (151): ABHD2 ACSL3 ADAMTS1 AHNAK AKAP17A ALDH1A3 AMACR APPBP2 ARFGAP3 ARG2 ARID5B ATOSB B2M BBS4 BCAP29 BCL2L1 BTG1 C1orf116 C1orf21 C9orf152 CAMKK2 CANT1 CAP2 CDK2AP2 CENPN CERT1 COQ10B CORO1B CORO2A CREB3L2 CREB3L4 CRELD2 CRISPLD2 CYTH1 DCAF6 DEGS1 DERL2 DNASE2B DTX2 EAF2 ELL2 ELMO2 ERRFI1 FAM174B FAM43A FICD GADD45G GCNT1 GFPT1 GLMP GLRX GLUD1 GMPPA GMPPB GNMT GOLGA2 GOLGB1 GRHL2 GUCY1A1 HID1 HLA-DMA HOMER2 HS3ST1 HSD17B4 HSPA5 ID2 JAG1 KAT2B KIF22 KLF6 KLK2 KLK3 KLK4 KRT18 KRT8 LAMA1 LCP1 LRRFIP2 MAF MAFB MANF MAP2 MAP7D1 MAPK7 MCCC2 MESP1 MICAL1 MPC2 NAT1 NDRG1 NECTIN2 NFKBIA NKX3-1 OSBP OTULINL PGC PGM3 PIAS1 PLPP1 PLPP5 PLPP6 PPFIBP2 PRR15L RAB27A RAB3B RASD1 RHBDF1 RHOU RIPOR2 RLN1 RRBP1 SASH1 SAT1 SELENOP SERTAD3 SGK1 SLC22A23 SLC25A20 SLC25A42 SLC2A12 SLC2A3 SLC41A1 SLC45A3 SOCS2 SPDEF STAT3 STK39 STX5 SYVN1 TARP TM4SF1 TMEM125 TMEM41B TMEM79 TMPRSS2 TNFRSF19 TNK2 TPM1 TRIM48 TRIM5 TRIM51 TRPM4 TSC22D1 TSPYL2 TUBA3D TUBA3E UGT2B28 WIPI1 YIPF1 ZMIZ1 ZSWIM8

Column: mmc6.xlsx-summary-Unnamed_4
Caption: recurrence when their expression levels were low in two independent datasets (Fig. 4a and **Table S5**)  Table S5Detailed results of recursive partitioning analysis presented in Fig. 4a
Genes (46): ABHD2 ADAMTS1 AHNAK ALDH1A3 ARFGAP3 ARG2 ARID5B B2M CAP2 CERT1 CRISPLD2 EAF2 ELL2 ELMO2 ERRFI1 GADD45G GLUD1 GOLGB1 ID2 KAT2B KLF6 KLK4 LCP1 LRRFIP2 MAF NDRG1 NFKBIA PGM3 PIAS1 RAB27A SAT1 SELENOP SGK1 SLC25A20 SLC2A12 SLC2A3 SLC45A3 SOCS2 STAT3 TMPRSS2 TPM1 TRIM5 TRPM4 TSC22D1 TSPYL2 YIPF1

Column: mmc6.xlsx-summary-Unnamed_6
Caption: recurrence when their expression levels were low in two independent datasets (Fig. 4a and **Table S5**)  Table S5Detailed results of recursive partitioning analysis presented in Fig. 4a
Genes (10): ATOSB HS3ST1 JAG1 LAMA1 OTULINL RHOU RIPOR2 TNK2 TRIM48 UGT2B28

Column: mmc6.xlsx-summary-Unnamed_8
Caption: recurrence when their expression levels were low in two independent datasets (Fig. 4a and **Table S5**)  Table S5Detailed results of recursive partitioning analysis presented in Fig. 4a
Genes (26): ADAMTS1 AHNAK ARG2 B2M CRISPLD2 EAF2 ELL2 GOLGB1 JAG1 KLF6 KLK2 KLK3 MAP7D1 MAPK7 NAT1 NECTIN2 NFKBIA PPFIBP2 RAB27A RLN1 RRBP1 SLC25A20 SOCS2 SPDEF TPM1 TUBA3D

Column: mmc6.xlsx-summary-Unnamed_10
Caption: recurrence when their expression levels were low in two independent datasets (Fig. 4a and **Table S5**)  Table S5Detailed results of recursive partitioning analysis presented in Fig. 4a
Genes (10): BCL2L1 BTG1 CAMKK2 HSD17B4 LCP1 MANF NKX3-1 RAB3B TM4SF1 TRIM5

Column: mmc6.xlsx-summary-Unnamed_12
Caption: recurrence when their expression levels were low in two independent datasets (Fig. 4a and **Table S5**)  Table S5Detailed results of recursive partitioning analysis presented in Fig. 4a
Genes (14): ADAMTS1 AHNAK ARG2 B2M CRISPLD2 EAF2 ELL2 GOLGB1 KLF6 NFKBIA RAB27A SLC25A20 SOCS2 TPM1

Column: mmc6.xlsx-Glinsky-GeneName; mmc6.xlsx-Taylor-Gene
Caption: recurrence when their expression levels were low in two independent datasets (Fig. 4a and **Table S5**)  Table S5Detailed results of recursive partitioning analysis presented in Fig. 4a
Genes (145): ABHD2 ACSL3 ADAMTS1 AHNAK AKAP17A ALDH1A3 AMACR APPBP2 ARFGAP3 ARG2 ARID5B ATOSB B2M BBS4 BCAP29 BCL2L1 BTG1 CAMKK2 CANT1 CAP2 CDK2AP2 CENPN CERT1 COQ10B CORO1B CORO2A CREB3L2 CREB3L4 CRELD2 CRISPLD2 CYTH1 DCAF6 DEGS1 DERL2 DNASE2B DTX2 EAF2 ELL2 ELMO2 ERRFI1 FAM174B FAM43A FICD GADD45G GCNT1 GFPT1 GLRX GLUD1 GMPPA GMPPB GNMT GOLGA2 GOLGB1 GRHL2 GUCY1A1 HLA-DMA HOMER2 HS3ST1 HSD17B4 HSPA5 ID2 JAG1 KAT2B KIF22 KLF6 KLK2 KLK3 KLK4 KRT18 KRT8 LAMA1 LCP1 LRRFIP2 MAF MAFB MANF MAP2 MAP7D1 MAPK7 MCCC2 MESP1 MICAL1 MPC2 NAT1 NDRG1 NECTIN2 NFKBIA NKX3-1 OSBP OTULINL PGC PGM3 PIAS1 PLPP1 PLPP5 PLPP6 PPFIBP2 PRR15L RAB27A RAB3B RASD1 RHBDF1 RHOU RIPOR2 RLN1 RRBP1 SASH1 SAT1 SELENOP SERTAD3 SGK1 SLC25A20 SLC25A42 SLC2A12 SLC2A3 SLC41A1 SLC45A3 SOCS2 SPDEF STAT3 STK39 STX5 SYVN1 TARP TM4SF1 TMEM125 TMEM41B TMEM79 TMPRSS2 TNFRSF19 TNK2 TPM1 TRIM48 TRIM5 TRIM51 TRPM4 TSC22D1 TSPYL2 TUBA3D TUBA3E UGT2B28 WIPI1 YIPF1 ZMIZ1 ZSWIM8

Column: mmc5.xlsx-qvalue_0_1-Gene_lists_containing_significantly_up-_and_downregulated_genes
Caption: genes were further increased in expression when MYC levels were elevated (Fig. 2c–f and **Table S4**)  Table S4Gene lists containing significantly up- and downregulated genes
Genes (561): AADAT ABCC1 ABCC4 ABCF3 ABHD2 ABHD3 ACAA1 ACACA ACAD8 ACOT9 ACOX3 ACSL3 ADAM7 ADAMTS1 ADPGK ADPRM ADRB2 AGAP4 AGPAT5 AHNAK AKAP13 AKAP17A ALDH1A3 ALDH4A1 AMACR ANKRD37 AP1B1 APEX2 APIP APP APPBP2 ARCN1 ARF4 ARFGAP3 ARG2 ARID5B ARL2BP ASIP ATAD2 ATG101 ATOSB ATP1A1 ATP6V0A2 ATP6V1D ATXN2 AZGP1 B2M BAD BAG3 BBS4 BBX BCAP29 BCCIP BCL2L1 BEND4 BKGD BMPR1A BRD2 BTAF1 BTG1 C1orf116 C1orf21 C8orf76 C9orf152 CALU CAMKK2 CANT1 CAP2 CARMIL1 CBLL1 CCDC15 CCNYL1 CDC14B CDC42BPA CDC42EP3 CDH15 CDK2AP2 CDK5R1 CEBPD CEMIP2 CENPN CEP20 CERT1 CFAP298 CHD7 CHKA CKAP4 CLDN12 CLDN8 CMC2 COG3 COL4A5 COQ10B CORO1B CORO2A CPEB3 CREB3L2 CREB3L4 CRELD2 CRISPLD2 CRLS1 CROT CRY1 CSK CSNK1A1 CSNK1G3 CSPP1 CYP11A1 CYP2U1 CYTH1 DBI DCAF6 DDIAS DEFB132 DEGS1 DERL2 DHCR24 DIPK2A DNAJB11 DNAJB9 DNAJC3 DNASE2B DNM1L DTX2 DYNLL2 EAF2 ECI2 EDEM1 EFCAB12 EFNA5 EFS EHF ELAPOR2 ELF2 ELK4 ELL2 ELMO2 ELOVL1 EML1 ENDOD1 ENTPD6 EPN2 ERLEC1 ERN1 ERRFI1 ETS1 EVA1B EXTL2 EZR F2RL1 F5 FAM107A FAM174B FAM43A FASN FAT1 FBXO38 FBXW2 FDFT1 FECH FEM1C FGFRL1 FHDC1 FICD FKBP2 FKBP5 FNBP1L FOXD4 FOXD4L1 FRYL FXR2 FYRD1 G3BP2 GADD45G GARRE1 GBF1 GCNT1 GFPT1 GLIPR2 GLMP GLRX GLRX2 GLUD1 GLYATL2 GMPPA GMPPB GNA12 GNL3 GNMT GOLGA2 GOLGA3 GOLGB1 GOLPH3 GREB1 GRHL2 GTF2E2 GUCY1A1 HERC3 HERC5 HERC6 HERPUD1 HES6 HGD HID1 HIPK2 HLA-DMA HLA-DMB HMGCR HMGCS1 HOMER2 HPGD HS3ST1 HSD17B4 HSP90B1 HSPA5 HYOU1 ID2 IDH1 IGF1R IMPA2 IMPDH1 INIP INSIG1 INTS10 INTS6 IQCB1 IQGAP2 IQUB IRS2 ISG20 ITGAV JAG1 JPH1 JUN KAT2B KCNMA1 KCNN2 KCTD3 KCTD5 KCTD9 KDELR2 KIF20A KIF22 KIF5C KLF15 KLF6 KLHL20 KLHL29 KLHL36 KLK2 KLK3 KLK4 KNSTRN KRT18 KRT8 LAMA1 LAMC1 LCP1 LDLR LIMCH1 LIN7B LONRF1 LPAR3 LRIG1 LRRC8A LRRFIP2 LYPLAL1 MAF MAFB MAK MALT1 MANF MAP2 MAP2K4 MAP7D1 MAPK6 MAPK7 MARCHF5 MARCKS MBOAT2 MCCC2 MCEE MCFD2 MCPH1 MEAF6 MERTK MESP1 MEX3B MGAT2 MICAL1 MKLN1 MLPH MOB4 MON1B MPC2 MPHOSPH10 MPHOSPH9 MPZL1 MRPS18A MSX1 MTFP1 MTM1 MTMR12 MTMR2 MTMR9 MTOR MTRFR MYADM MYCBP2 MYDGF NAMPT NANS NAPA NAT1 NCAPD3 NDEL1 NDFIP2 NDRG1 NECTIN2 NEDD4L NFIB NFKBIA NKX3-1 NKX3-2 NPC1 NPPC NSMAF NT5DC1 NT5DC3 NTAQ1 NXF2 OAT OCRL ODC1 ORC5 ORM1 ORM2 OSBP OSBPL8 OSTC OTULIN OTULINL PACS1 PACSIN1 PACSIN2 PAK1IP1 PARVA PASK PDE9A PDIA5 PDIA6 PDLIM5 PDS5B PEA15 PEX10 PGC PGM2 PGM3 PIAS1 PIGY PITHD1 PLCXD1 PLPP1 PLPP5 PLPP6 PMEPA1 PNKD PNMA1 POLR3E PPFIBP1 PPFIBP2 PPM1A PPM1F PPM1K PPP1CB PPP1R13B PPP2CB PRAG1 PRDX6 PREB PRIM2 PRKCA PRKCH PRR15L PRR5 PSMA6 PSMD8 PTPN1 PTPN9 PTPRM PUS3 PYGB RAB27A RAB28 RAB3B RAB4A RALBP1 RAMAC RAPGEF5 RASD1 RASSF7 RBBP4 RBM12 RDH10 RER1 RHBDF1 RHOBTB3 RHOU RIPK4 RIPOR2 RLN1 RMC1 RNF150 RNF24 RNF4 RRBP1 S100A11 SASH1 SAT1 SC5D SCAP SDCBP SDF2L1 SEC13 SEC22C SEC23B SEC24B SEC24C SEC61A1 SEC61G SELENOP SELENOS SERP1 SERPINE2 SERTAD3 SETBP1 SETDB2 SGK1 SGK3 SHROOM2 SHROOM3 SLC10A3 SLC10A7 SLC16A6 SLC22A23 SLC25A16 SLC25A20 SLC25A25 SLC25A37 SLC25A42 SLC29A2 SLC2A1 SLC2A12 SLC2A3 SLC30A7 SLC35F2 SLC41A1 SLC45A3 SMAP1 SMPD2 SMS SNAI2 SNRNP40 SNX25 SOCS2 SORD SPATC1L SPCS3 SPDEF SPECC1L SPOCK1 SPRED1 SPRYD7 SRF SRP19 SRP68 SRPRB SS18L2 SSR1 SSR2 ST6GALNAC1 STARD3NL STAT3 STEAP4 STK17B STK39 STK40 STX5 SURF4 SYVN1 TACC2 TARP TBC1D4 TBC1D8 TBL1X TBX15 TEX2 THRAP3 THYN1 TIPARP TM4SF1 TMED10 TMED5 TMED9 TMEFF2 TMEM125 TMEM39A TMEM41B TMEM79 TMPRSS2 TNFAIP8 TNFRSF10B TNFRSF19 TNFRSF1A TNK2 TPD52 TPM1 TRAFD1 TRAM1 TRAPPC11 TRIM33 TRIM48 TRIM5 TRIM51 TRPM4 TRPM8 TSC2 TSC22D1 TSKU TSPYL2 TSPYL4 TUBA3C TUBA3D TUBA3E TULP3 TWIST1 TXNDC11 UAP1 UBE2E2 UBE2G1 UBE2J1 UGT2B28 USP10 VCL VEGFA VLDLR WASHC3 WDR37 WFS1 WHAMM WIPI1 WNT7B WWC1 YIPF1 ZBTB10 ZBTB16 ZBTB24 ZMIZ1 ZNF18 ZNG1F ZSWIM8

Column: mmc5.xlsx-qvalue_0_1-Unnamed_3
Caption: genes were further increased in expression when MYC levels were elevated (Fig. 2c–f and **Table S4**)  Table S4Gene lists containing significantly up- and downregulated genes
Genes (287): ABCG1 ABLIM1 ACKR3 ADCY1 ADD3 ADGRG6 ADGRV1 ADORA2B AIDA ANKRD13A ANKRD16 ANKRD20A1 AP5M1 AR ARHGEF2 ARL6IP5 ARV1 ASAP2 ATF4 ATG3 ATP1B1 BAMBI BARD1 BCHE BLOC1S6 C12orf76 C14orf93 C1QTNF6 C1orf53 CA12 CALD1 CAMK2N1 CAPN5 CAPRIN2 CBLN2 CCDC14 CCDC83 CCDC93 CCNG2 CCNO CDK8 CDR2L CEBPA CHAF1B CHDH CLCN3 CLDND2 CMBL CMSS1 CNKSR3 COBL COL5A2 COLEC12 CPNE1 CPNE3 CSMD1 CSTF3 CTBP1 CTDSPL CTSH CTSL CXXC5 CYB561A3 CYTH3 DDC DDIT4 DDX18 DENND1B DEPTOR DHX36 DIMT1 DIO1 DIS3L DNAJC12 DYNLT1 EFCAB11 EIF1B ELF3 ENC1 ENPP5 ERBB2 FAM217B FBXO15 FIGNL1 FOLH1 FOXN3 FZD3 GASK1B GATA2 GCG GNRH1 GPER1 GPR63 GRB10 GRIK1 GSTA4 GULP1 HACL1 HEPACAM HMBS HOXA5 HOXB13 HOXC13 HOXC9 ID3 IGIP IL17RB IL1RN IL36G INPP5J INSIG2 IRF2BPL IRX3 IRX5 ITPRID2 KCNS3 KDM6A LAMP2 LASP1 LGALS8 LMO4 LNX2 LPCAT3 LPCAT4 LRRC20 LRRC31 LRRN1 LTN1 LYN MACIR MANBA MANEA MECOM MICU1 MID1 MRPL35 MRPL52 MRPS6 MT1G MT1X MT2A MYB MYC MYNN MYRIP MYT1 NABP1 NAP1L1 NAPEPLD NBPF20 NCOA1 NCOA7 NDUFAF4 NET1 NETO1 NFAT5 NFKB1 NINJ1 NIPSNAP3A NLGN4X NPTN NTS NUP93 OPRK1 OR51E1 OSR2 PAK1 PAK2 PANK1 PCDH11X PCED1B PEG3 PELI2 PGRMC2 PHOSPHO2 PIK3CB PIK3IP1 PIK3R1 PITX1 PKIB PKP4 PLA2G2A PMS2 POLR1D POLR3G PPP1R14C PPP2R2A PRKAA1 PRKD1 PRMT3 PRMT9 PROM2 PRRG1 PSAT1 PSPH PTPRR PURA RAB17 RAB26 RABL3 RAI14 RALB RAPGEF6 RARA RASL11B RBMX RETREG1 REXO2 RGS10 RNF144B RNFT2 RPL23 RPL9 RPRML RPS3A SAC3D1 SAYSD1 SDC4 SELENBP1 SEMA6A SERPINI1 SESN1 SI SLC20A2 SLC25A19 SLC37A3 SLC44A1 SLC7A5 SLITRK3 SMN1 SNRK SPTLC3 SRGAP3 SRPK2 SSBP2 ST3GAL1 ST7 STC2 STK3 STRBP STXBP5L SUSD6 SVIL SYBU SYTL2 TANC1 TDP1 TGM3 THNSL1 TIMP2 TLE1 TLE3 TMEM116 TMEM123 TMEM140 TMEM144 TMEM181 TMEM184C TMEM245 TMEM38B TMEM45B TMEM62 TNFRSF21 TP53 TP53INP1 TP53TG3 TRIB1 TRIQK TSC22D3 TSPAN3 TSPAN8 TULP4 TXNIP UBA3 UBP1 UBQLN2 UGT2B15 UGT2B17 UGT2B7 UPF2 VASN VTA1 ZBBX ZBTB43 ZIC2 ZMAT3 ZNF395

Column: mmc5.xlsx-qvalue_0_1-Unnamed_5
Caption: genes were further increased in expression when MYC levels were elevated (Fig. 2c–f and **Table S4**)  Table S4Gene lists containing significantly up- and downregulated genes
Genes (539): AARS1 ABCE1 ABCF1 ABCF2 ABLIM1 ACSM3 ADA ADCY3 ADORA2B ADSL ADSS2 AEN AFG3L2 AGPAT5 AIMP2 AIRIM AJUBA AK2 ALDH18A1 ALDH1B1 ALG3 ALKBH2 ANAPC1 ANGEL1 ANTKMT AP3M2 APEX1 ARMC6 ASNS ASNSD1 ASS1 ATAD3A ATAD3B ATF3 ATF4 ATRIP BCS1L BID BOD1 BOLA2 BOP1 BRI3BP BRIX1 BYSL BZW2 C9orf40 CAD CARS1 CCDC51 CCDC85B CCDC86 CCT6A CD320 CDC25A CDCA4 CDCA7 CDT1 CEBPB CEBPG CHAC1 CHCHD4 CHEK1 CHEK2 CHRNA5 CIART CISD1 CKS1B CLBA1 CLNS1A CMSS1 CMTM7 COA4 COA7 COLGALT1 COMTD1 COQ8A CPNE1 CSTF3 CTPS1 CTRL CTU2 CYB5D1 CYCS CYP2J2 DCAF4 DCTPP1 DDIAS DDIT3 DDIT4 DDX10 DDX18 DDX21 DDX31 DFFB DHCR7 DHODH DHX33 DHX37 DIMT1 DKC1 DLL3 DMAC1 DNAAF5 DNAJA3 DNMT1 DPH2 DUS3L DUSP2 DUSP23 E2F2 E2F5 EARS2 EBNA1BP2 ECE2 EEF1B2 EEF1E1 EEF2KMT EFHD2 EIF3B EIF4EBP1 ELP2 ENTR1 EPOP EPRS1 ESYT1 EXO1 EXOSC2 EXOSC4 EXOSC5 EXOSC7 F12 FAH FAM131A FAM216A FAM86B1 FAM89A FANCE FASTKD1 FASTKD4 FBL FEM1A FEN1 FERMT1 FLAD1 FRAT2 G3BP1 GAL GAR1 GART GEMIN4 GEMIN5 GEMIN6 GFOD1 GINS3 GLS GNL3 GPATCH4 GPD1L GPHN GPM6B GPT2 GRPEL1 GTF2F2 GTF3A GTPBP3 GTPBP4 HAGHL HAUS7 HBQ1 HDHD5 HEATR1 HK2 HMBS HSPA9 HSPBAP1 HSPE1 HSPH1 IARS1 IDH3A IL17RB IMP3 IMP4 IMPDH1 IMPDH2 INO80 IPO4 IPO5 IPO7 ISG20L2 ISOC2 ITPA JAG2 JDP2 JPH1 JPT1 KICS2 KLF11 KLHL21 LAD1 LARP1 LARS1 LCMT2 LDHA LGI2 LLPH LMNB2 LPAR2 LRP8 LRPPRC LRRC20 LRRC8D LSG1 LSM10 LTBP3 LTV1 LYAR M6PR MAD2L1 MAK16 MAL2 MAT2A MCM10 MCM2 MCM3 MCM4 MCM5 MCM6 MCM7 MCOLN2 MCRIP2 METTL1 MIMS1 MIOS MIX23 MKKS MMACHC MNT MOCOS MPZL2 MRPL12 MRPL17 MRPL36 MRPS12 MRPS17 MRPS23 MRPS30 MRPS34 MRPS9 MRTO4 MT1G MT1X MTAP MTERF3 MTHFD1L MTHFD2 MYBBP1A NABP1 NAT10 NCLN NCOA7 NCR3LG1 NDC1 NDUFAF2 NDUFAF4 NEIL2 NEMP1 NIFK NINJ1 NIP7 NKD2 NLN NOAZFP NOL6 NOLC1 NOP14 NOP16 NOP2 NOP56 NOPCHAP1 NPM3 NPRL2 NPRL3 NR2C2AP NT5C3A NT5DC3 NT5M NTHL1 NUCLEOLIN NUFIP1 NUP35 NUP37 NXT1 OAF OGFOD1 OSER1 OTUD4 P2RY11 PA2G4 PABPC1L PAICS PAM PARVB PASK PAXIP1 PCK2 PDCD2L PDSS1 PDXP PELP1 PER2 PER3 PFKFB3 PFKP PGAM5 PHB1 PIGW PIM2 PINX1 PITPNB PLOD3 PMM2 PNO1 PODXL PODXL2 POGK POLE3 POLG2 POLR1B POLR1C POLR1E POLR1G POLR2I POLR3G POLR3K POLRMT PPAN PPAT PPM1F PPRC1 PRELID3A PRIM1 PRMT1 PRMT2IP PRMT3 PRMT5 PRNP PRR7 PSAT1 PSMB10 PSMG1 PSPH PTDSS1 PTRH1 PTRH2 PUM3 PUS1 PUS7 PWP1 PYCR1 QSOX2 QTRT2 RAB3IL1 RABEPK RAD51C RALGDS RAP1GAP2 RARA RASL11B RBBP8 RCC1 RCC2 RCL1 RCN3 RDH13 REXO2 REXO4 RFC3 RFC4 RHBDD1 RHBDF2 RIOK1 RITA1 RMI2 RORC RPF2 RPIA RPL22L1 RPL29 RPL6 RPP40 RPRML RPS7 RPUSD1 RPUSD2 RRP1 RRP12 RRP15 RRP1B RRP7A RRP9 RRS1 RSL1D1 RSL24D1 RUVBL1 RXYLT1 SCARB1 SCO2 SDAD1 SDHAF3 SEH1L SERBP1 SF3A3 SFXN4 SIAH2 SIGMAR1 SINHCAF SLBP SLC12A9 SLC18B1 SLC19A1 SLC1A3 SLC1A5 SLC20A1 SLC25A10 SLC25A15 SLC25A19 SLC25A26 SLC29A1 SLC29A2 SLC35F2 SLC39A14 SLC3A2 SLC46A1 SLC5A6 SLC6A9 SLC7A1 SLC7A2 SMAGP SMPDL3B SNAPC4 SNRPF SNU13 SOX8 SRM SRRD SRSF2 STAMBPL1 STARD7 STC2 STEAP3 SUPV3L1 SURF6 TAGLN2 TAP2 TEAD4 TEX10 TFAM TFAP4 TFB2M TFRC THADA THAP11 THAP4 THEM6 THNSL1 TIGD5 TIMCC TIMM10 TIMM44 TLCD1 TLCD3A TMEM109 TMEM123 TMEM177 TMEM185B TMEM243 TMEM43 TMEM52 TMEM97 TNFRSF10A TNFRSF21 TOMM40 TOP1MT TOR3A TP53 TP53RK TRAP1 TRIB3 TRIM47 TRIM61 TRMT1 TRMT61A TSEN2 TTC27 TTF2 TTYH2 TXNRD1 TYSND1 UBE2G2 UBIAD1 UBL4A UCK2 UFSP1 UNG URB2 USP36 UTP14A UTP4 VGF WDR12 WDR36 WDR4 WDR43 WDR46 WDR74 WNT10B XPO5 XPOT YARS1 YBX3 YDJC ZCCHC7 ZDHHC8 ZFAND1 ZMAT3 ZNF195 ZNF232 ZNF239 ZNF263 ZNF296 ZNF485 ZNF511 ZNF593 ZNF598 ZNF616 ZNF696 ZNHIT6 ZNRD2 ZP3

Column: mmc5.xlsx-qvalue_0_1-Unnamed_7
Caption: genes were further increased in expression when MYC levels were elevated (Fig. 2c–f and **Table S4**)  Table S4Gene lists containing significantly up- and downregulated genes
Genes (324): ABHD2 ACKR3 ACP3 ACSL3 ADAMTS1 AHNAK AKAP17A ALDH1A3 ALG3 AMACR ANG APPBP2 APPL2 ARFGAP3 ARG2 ARHGAP33 ARID4B ARID5B ARL6IP1 ARMCX3 ATOSA ATOSB ATP1B1 B2M BAMBI BBS4 BCAP29 BCL2L1 BCL6 BMX BNIP3L BSDC1 BTG1 C1orf115 C1orf116 C1orf21 C21orf58 C9orf152 CAMKK2 CANT1 CAP2 CAPZB CBX4 CCDC9B CCNG2 CD24 CD9 CDC42EP4 CDK19 CDK2AP2 CDKN1B CDKN2D CENPN CEP19 CERT1 CIRBP COQ10B CORO1B CORO2A CRACR2B CRB3 CREB3L2 CREB3L4 CRELD2 CRIP2 CRISPLD2 CXXC5 CYTH1 CYTH2 DCAF6 DDAH2 DEGS1 DERL2 DNAJB2 DNASE2B DSC2 DTX2 DUSP1 EAF2 EFNB2 ELL2 ELMO2 ERAP2 ERBB2 ERBB3 ERRFI1 EZR FAM111A FAM174B FAM177A1 FAM43A FBRS FICD FOXA1 GADD45G GCNT1 GFPT1 GLMP GLRX GLUD1 GLYATL1 GMPPA GMPPB GNMT GOLGA2 GOLGB1 GPER1 GPR137 GRHL2 GTSE1 GUCY1A1 H1-0 H2AC6 H2BC21 HBP1 HEBP2 HELZ2 HID1 HLA-DMA HOGA1 HOMER2 HOXB13 HS3ST1 HSD17B4 HSPA5 ID2 IL10RB ILK IP6K2 JAG1 KAT2B KIAA0513 KIF22 KLF6 KLF9 KLHDC2 KLHDC9 KLK2 KLK3 KLK4 KRT18 KRT8 LAMA1 LASP1 LCP1 LRCH4 LRRFIP2 MAF MAFB MANF MAP2 MAP7D1 MAPK7 MCCC2 MESP1 METTL21A MFSD6 MICAL1 MIDN MOSPD3 MPC2 MST1 MTPN MXD4 MYC NARF NAT1 NDRG1 NDRG3 NECTIN2 NETO1 NFKBIA NHSL3 NKX3-1 NPEPPS NRBP2 NRP1 NUCB1 NUCKS1 OCEL1 OSBP OSBPL2 OTULINL PALS1 PAPSS1 PEG3 PEX11A PEX11G PGC PGM3 PIAS1 PIK3CD PJA2 PLA2G4B PLEKHH3 PLIN3 PLPP1 PLPP5 PLPP6 PMM1 POLD4 POMT1 PPFIBP2 PRKCD PRKCZ PRPSAP2 PRR15L PRRG2 PSMD13 PWWP2B RAB13 RAB27A RAB3B RAB5B RASD1 RBM47 RDH11 RHBDF1 RHOU RHPN2 RIMS1 RIPOR2 RLN1 RLN2 RNF11 RNF115 RPL21 RPL23 RPS6KA5 RRAS RRBP1 RWDD2A SASH1 SAT1 SEC11C SELENOP SERINC2 SERTAD1 SERTAD3 SGK1 SGSM3 SIDT2 SLC22A23 SLC22A3 SLC25A20 SLC25A42 SLC26A11 SLC2A12 SLC2A3 SLC41A1 SLC44A4 SLC45A3 SMCO4 SMIM14 SMN1 SNTB2 SOCS2 SPDEF SPSB3 SPTLC1 SRSF5 SSH3 ST3GAL1 STAT3 STEAP1 STEAP2 STK39 STX3 STX5 SYT4 SYVN1 TARP TAX1BP1 TCEAL3 TCEAL9 TDP1 TFIP11 TFPI TINF2 TJP1 TM4SF1 TMEM125 TMEM41B TMEM45B TMEM79 TMPRSS2 TNFRSF19 TNK2 TOB1 TP53I13 TP53INP1 TP53INP2 TPM1 TRIM48 TRIM5 TRIM51 TRIM68 TRIOBP TRPM4 TSC22D1 TSPYL2 TSTD1 TUBA3D TUBA3E TUBB3 TXNIP UBE2E3 UBTD1 UGT2B11 UGT2B15 UGT2B28 ULK1 VASN VIPR1 WBP2 WIPI1 XPNPEP3 YIPF1 ZMAT3 ZMIZ1 ZNF467 ZNF821 ZSWIM4 ZSWIM8

Column: mmc5.xlsx-qvalue_0_1-Unnamed_9
Caption: genes were further increased in expression when MYC levels were elevated (Fig. 2c–f and **Table S4**)  Table S4Gene lists containing significantly up- and downregulated genes
Genes (10): AGPAT5 DDIAS GNL3 IMPDH1 JPH1 NT5DC3 PASK PPM1F SLC29A2 SLC35F2

Column: mmc5.xlsx-qvalue_0_1-Unnamed_14
Caption: genes were further increased in expression when MYC levels were elevated (Fig. 2c–f and **Table S4**)  Table S4Gene lists containing significantly up- and downregulated genes
Genes (33): ABLIM1 ADORA2B ATF4 CMSS1 CPNE1 CSTF3 DDIT4 DDX18 DIMT1 HMBS IL17RB LRRC20 MT1G MT1X NABP1 NCOA7 NDUFAF4 NINJ1 POLR3G PRMT3 PSAT1 PSPH RARA RASL11B REXO2 RPRML SLC25A19 STC2 THNSL1 TMEM123 TNFRSF21 TP53 ZMAT3

Column: mmc5.xlsx-qvalue_0_1-Unnamed_17
Caption: genes were further increased in expression when MYC levels were elevated (Fig. 2c–f and **Table S4**)  Table S4Gene lists containing significantly up- and downregulated genes
Genes (22): ACKR3 ATP1B1 BAMBI CCNG2 CXXC5 ERBB2 GPER1 HOXB13 LASP1 MYC NETO1 PEG3 RPL23 SMN1 ST3GAL1 TDP1 TMEM45B TP53INP1 TXNIP UGT2B15 VASN ZMAT3
